Paper: PMC10126424
Gene lists read by software from the paper's tables and supplementary files (Rummagene). Names were converted to human gene symbols, whatever the organism studied; row order is not kept.

Column: fmed-10-1144754.nxml--Antibody_target
Caption: mM CaCl2 in PBS, pH 7.6 for 18–24 h at 37°C with agitation (see **Table 1**)  Primary antibodiesKRT5KRT15AC-TUBCCSPKRT14α-SMASOX9KRT8
Genes (6): SCGB1A1 KRT8 KRT14 KRT5 SOX9 KRT15
